Paper: PMC12468547
Source: Rummagene, which extracts columns of genes from supplementary tables. Genes are given as human symbols even where the study used another organism, and not in the table's order.

Column: cimb-47-00786.nxml-Table_1-Name
Genes (12): AKT1 ALB CASP3 EGFR ESR1 HSP90AA1 HSP90AB1 IGF1 MMP9 PIK3R1 SRC STAT1
